Gene lists read by software from the paper's tables and supplementary files (Rummagene). Names were converted to human gene symbols, whatever the organism studied; row order is not kept.

Genes (6): CD79B, EXD1, GRPEL2, RBFOX1, SLC2A13, TFAP2D
Column: main.nxml--Gene
Caption: significance levels (p < 0.05) as shown in Table 3, Table 4, Table 5, **Table 6**  Common susceptibility loci associated with carotid plaque and CIMT in European AmericansSLC2A13MYEOV|CCND1EXDL1GRPEL2CD79BA2BP1TFAP2D

Paper: PMC5842364
